Paper: PMC7754023
Source: Rummagene, which extracts columns of genes from supplementary tables. Genes are given as human symbols even where the study used another organism, and not in the table's order.

Column: JCMM-24-14608-s002.xlsx-Sheet1-37_Immune_signatures_gene_sets
Caption: tumour microenvironment profile for NSCLC, 782 genes representing 27 types of immune cells (Table **S1**)  Table S1  Click here for additional data file
Genes (23): MICAL3, BACH2, CD38, HLA-DOB, GNG7, MS4A1, SPIB, CD180, BLK, TCL1A, CLEC9A, AKNA, CLEC17A, CCL21, CR2, ADAM28, FCRL2, CD79B, TNFRSF17, PNOC, ARHGAP25, CD19, CD27

Column: JCMM-24-14608-s002.xlsx-Sheet1-Unnamed_1
Caption: tumour microenvironment profile for NSCLC, 782 genes representing 27 types of immune cells (Table **S1**)  Table S1  Click here for additional data file
Genes (25): PSAT1, CCL4, IARS1, KNTC1, SELL, ITK, NUF2, CCR7, BRIP1, ESCO2, DUSP2, BIRC3, RGS1, EXOC6, CCL5, ETS1, SAMSN1, EXO1, PRC1, AIM2, TRAT1, KIF11, CCNB1, CCL20, RTKN2

Column: JCMM-24-14608-s002.xlsx-Sheet1-Unnamed_2
Caption: tumour microenvironment profile for NSCLC, 782 genes representing 27 types of immune cells (Table **S1**)  Table S1  Click here for additional data file
Genes (26): CSE1L, MPZL1, GZMK, ADRM1, GEMIN6, CD69, CD8A, TIMM13, CD3D, CETN3, CD3G, ZAP70, CCT6B, IL2RB, PIK3IP1, GNLY, CD37, LCK, PTRH2, GPT2, AHSA1, C1GALT1C1, GZMH, GZMA, NKG7, CD3E

Column: JCMM-24-14608-s002.xlsx-Sheet1-Unnamed_3
Caption: tumour microenvironment profile for NSCLC, 782 genes representing 27 types of immune cells (Table **S1**)  Table S1  Click here for additional data file
Genes (27): BZW2, ITGB2, XRCC6, KLF5, COL4A1, AHNAK, SMAD4, ABHD3, NDUFB9, FYN, PKM, CD63, SFXN3, GSS, PGGHG, AQP3, IFITM2, BMI1, ELMO2, GLIPR1, STX4, TRADD, SIRPG, CYLD, VIM, ITGB1, LSP1

Column: JCMM-24-14608-s002.xlsx-Sheet1-Unnamed_4
Caption: tumour microenvironment profile for NSCLC, 782 genes representing 27 types of immune cells (Table **S1**)  Table S1  Click here for additional data file
Genes (21): NOL11, TOX4, ACTN4, RNF128, UBA52, SIGLEC1, F13A1, GLUD1, TNFRSF11A, RARA, FCER1G, FCGR3B, GM2A, GUSB, IL1RN, ULBP1, NTRK1, ADCY9, ADAM12, FKBP4, FGF7

Column: JCMM-24-14608-s002.xlsx-Sheet1-Unnamed_5
Caption: tumour microenvironment profile for NSCLC, 782 genes representing 27 types of immune cells (Table **S1**)  Table S1  Click here for additional data file
Genes (27): TPK1, TIPIN, TFEC, SCG2, PTGS1, DARS1, UQCRB, DOCK9, USP9Y, TAL1, NEFL, IL34, PDGFRL, NCOA4, CASP3, EXOSC9, ATM, CAVIN2, ZCRB1, REPS1, EZH2, SIGLEC6, CASQ1, CD300E, GDE1, WIPF1, SIGLEC14

Column: JCMM-24-14608-s002.xlsx-Sheet1-Unnamed_6
Caption: tumour microenvironment profile for NSCLC, 782 genes representing 27 types of immune cells (Table **S1**)  Table S1  Click here for additional data file
Genes (25): HLA-DMB, CD55, HLA-DPB1, IFI16, LIME1, FLT3LG, CCR5, LTK, HLA-DPA1, C3AR1, TRIB2, NFKBIA, CFLAR, ATP10D, HAPLN3, ACAP1, SIK1, DAPP1, GZMM, APOL3, CMKLR1, FCRL6, CD160, ARHGAP10, SETD7

Column: JCMM-24-14608-s002.xlsx-Sheet1-Unnamed_7
Caption: tumour microenvironment profile for NSCLC, 782 genes representing 27 types of immune cells (Table **S1**)  Table S1  Click here for additional data file
Genes (30): KLRF1, CD209, LCORL, MPL, CDK5, LAMC1, CCL13, BTN3A2, DBNL, IL10RB, LMNB1, MINPP1, RPS24, CARD8, FABP5, C1orf54, RPS9, LGALS1, ACP5, KRT80, MFAP3L, AQP9, FADD, KLHL7, CCL18, CD36, FABP1, RPS7, MAPK7, CD33

Column: JCMM-24-14608-s002.xlsx-Sheet1-Unnamed_8
Caption: tumour microenvironment profile for NSCLC, 782 genes representing 27 types of immune cells (Table **S1**)  Table S1  Click here for additional data file
Genes (18): STAP1, ZCCHC2, TAGAP, FCRLA, HVCN1, P2RY10, NCF1, TXNIP, HDAC9, FCRL3, NIBAN3, FCRL1, RUBCN, CD22, FCRL5, HLA-DQA1, SP100, CYBB

Column: JCMM-24-14608-s002.xlsx-Sheet1-Unnamed_9
Caption: tumour microenvironment profile for NSCLC, 782 genes representing 27 types of immune cells (Table **S1**)  Table S1  Click here for additional data file
Genes (14): AICDA, FCRL4, TLR9, MYC, SOX5, STAT5B, CCNA2, RUNX2, STAT5A, FCER1A, ENPP1, SORL1, CDKN3, CLCN5

Column: JCMM-24-14608-s002.xlsx-Sheet1-Unnamed_10
Caption: tumour microenvironment profile for NSCLC, 782 genes representing 27 types of immune cells (Table **S1**)  Table S1  Click here for additional data file
Genes (20): CLEC5A, CCL3L1, PLEK, LRRC42, ITGA4, PRSS23, LIPA, PELO, L1CAM, STAB1, MNDA, FOXP3, MRC1, ST8SIA4, MMP12, LRP1, MS4A6A, PTGIR, CD72, MARCO

Column: JCMM-24-14608-s002.xlsx-Sheet1-Unnamed_11
Caption: tumour microenvironment profile for NSCLC, 782 genes representing 27 types of immune cells (Table **S1**)  Table S1  Click here for additional data file
Genes (36): B3GAT1, PDCD6, CDK5R1, CSF1R, CEBPA, LRRC32, CLEC4A, GPR18, MC5R, KIR2DL2, CD83, SYNM, SIGLEC7, CD84, SIGLEC9, PDCD1LG2, PRDX1, RAE1, CLIC3, CHST12, PDCD1, TYRO3, CLEC10A, RAET1E, CTSS, NCR2, NCAM1, MICA, CD200, ADA2, DPP4, BCL6, FGF2, NRP1, IVNS1ABP, LGMN

Column: JCMM-24-14608-s002.xlsx-Sheet1-Unnamed_12
Caption: tumour microenvironment profile for NSCLC, 782 genes representing 27 types of immune cells (Table **S1**)  Table S1  Click here for additional data file
Genes (76): TLR8, TRAF3IP2, FURIN, DOC2B, MOCOS, CD6, LTC4S, GREM2, GAB3, CALD1, SIGLEC10, F12, RYR1, CHRM3, SAV1, SLC35B3, SELP, COL4A4, TRAF1, COL23A1, DAB1, ITGB4, DUSP14, CD70, MAN1B1, DLEU7, CD48, CD59, HTR2B, CD53, STAC, FCGR2C, TIGIT, THUMPD2, GPR25, ENC1, IGF2, GATM, HUNK, CD52, SELE, RCSD1, SIT1, SH3KBP1, AHCYL2, CFHR3, IRF1, IL12A, CD7, MDH1, TBX21, CLEC7A, CD151, TNFRSF1A, ZEB2, METRNL, FBXO30, MMD, COL5A3, ADAM8, ICAM3, B3GALNT1, ALCAM, HAVCR1, P2RX5, CD68, BBS12, HSD11B1, CD47, EMP1, RETREG1, GFPT2, RGS16, SKAP1, CD96, BST1

Column: JCMM-24-14608-s002.xlsx-Sheet1-Unnamed_13
Caption: tumour microenvironment profile for NSCLC, 782 genes representing 27 types of immune cells (Table **S1**)  Table S1  Click here for additional data file
Genes (27): TNIP2, ADAMTS12, IL17C, IL17RA, ABCA1, CA2, C2CD4A, SH2D6, CEACAM3, PTGDR2, CCR9, IL17A, C2CD4B, B3GALT2, CAMTA1, ANK1, IFT80, IL17RC, IL17F, IL17RE, ILDR1, ABCB1, IL23A, ANKRD22, DRC2, LONRF3, CD40

Column: JCMM-24-14608-s002.xlsx-Sheet1-Unnamed_14
Caption: tumour microenvironment profile for NSCLC, 782 genes representing 27 types of immune cells (Table **S1**)  Table S1  Click here for additional data file
Genes (29): DAPK1, CXCR6, CDC7, GSTA4, RNF125, CENPF, CDC25C, PHLDA1, PDE4B, DNAJC12, ASB2, DHFR, IL26, PLA2G4A, BIRC5, RBMS3, HELLS, RAB27B, NRP2, DLC1, LAMP3, CSRP2, EVI5, TMPRSS3, OSBPL1A, DUSP6, LAIR2, GATA3, GNAI1

Column: JCMM-24-14608-s002.xlsx-Sheet1-Unnamed_15
Caption: tumour microenvironment profile for NSCLC, 782 genes representing 27 types of immune cells (Table **S1**)  Table S1  Click here for additional data file
Genes (35): C1QC, CAPG, SLC25A37, HLA-DQA2, CEACAM8, TNFRSF6B, C1QB, ATP5MG, CD302, UBD, ATP5F1B, RAB1A, SNURF, ABCD1, SPCS3, SRA1, TREML1, XPO6, SLAMF9, NOS2, CLEC4C, RHOA, TNFSF14, ACTR3, VNN2, CCNA1, TREML4, BCL2L1, TREM1, CCL3L3, ATP6V1A, SLA, SIGLEC5, TNFAIP2, CD207

Column: JCMM-24-14608-s002.xlsx-Sheet1-Unnamed_16
Caption: tumour microenvironment profile for NSCLC, 782 genes representing 27 types of immune cells (Table **S1**)  Table S1  Click here for additional data file
Genes (37): FST, TOGARAM2, DYNLL1, HS3ST1, HDGFL2, BCL11B, CTPS1, DCAF12, KRT86, COX7A2L, CDHR1, CSTA, NAA16, CYP27B1, MLST8, HOXA1, METTL21A, GATA2, SMCO4, C5orf15, MYL6B, HEY1, CSTB, ENTPD5, EIF3M, ELMOD3, CLIC2, CTSD, GMPR, CSF1, CSNK2A2, HS2ST1, HDC, ABAT, CREB3L4, GPR137B, CDH3

Column: JCMM-24-14608-s002.xlsx-Sheet1-Unnamed_17
Caption: tumour microenvironment profile for NSCLC, 782 genes representing 27 types of immune cells (Table **S1**)  Table S1  Click here for additional data file
Genes (16): DYRK2, PORCN, RPL37A, GPRC5C, KIR2DS1, DDX55, CYP27A1, IL21R, GRIN1, HLA-E, NOTCH3, KIR2DS2, UPP1, AKR7A3, PSMC4, KIR2DS5

Column: JCMM-24-14608-s002.xlsx-Sheet1-Unnamed_18
Caption: tumour microenvironment profile for NSCLC, 782 genes representing 27 types of immune cells (Table **S1**)  Table S1  Click here for additional data file
Genes (16): IL5RA, GIPR, ADGRE3, PKD2L2, ST3GAL6, P2RY14, NR4A3, GPR183, IRAG2, PDE6C, RRP12, DACH1, DEPDC5, GPR65, FOSB, DAPK2

Column: JCMM-24-14608-s002.xlsx-Sheet1-Unnamed_19
Caption: tumour microenvironment profile for NSCLC, 782 genes representing 27 types of immune cells (Table **S1**)  Table S1  Click here for additional data file
Genes (23): ATIC, CSF3R, AMPD2, SLC18A2, AHCYL1, RRAGD, ALDH9A1, PLAU, ACADM, ALDH1A2, ARL1, C1orf162, TACSTD2, LILRA5, ALDH3A2, ALOX15, AMT, CLTB, RAB38, INPP5F, CAPZA1, ATP5F1A, RDX

Column: JCMM-24-14608-s002.xlsx-Sheet1-Unnamed_20
Caption: tumour microenvironment profile for NSCLC, 782 genes representing 27 types of immune cells (Table **S1**)  Table S1  Click here for additional data file
Genes (33): CCL23, CD4, CRYBB1, CD300LB, FRMD4A, FPR1, MS4A2, NPL, AIF1, GASK1B, VNN1, CNR2, FRAT2, EIF1, CCL1, FPR2, FZD2, IGSF6, RNASE2, GPR27, WNT5B, EIF4A1, FES, NME8, HNMT, HRH1, CNR1, BASP1, SLC15A3, HK3, CCL26, C5AR2, CCL14

Column: JCMM-24-14608-s002.xlsx-Sheet1-Unnamed_21
Caption: tumour microenvironment profile for NSCLC, 782 genes representing 27 types of immune cells (Table **S1**)  Table S1  Click here for additional data file
Genes (17): FCN1, CTSG, ITGA9, FTL, CMA1, RNASE3, S100A4, ADAMTS3, EGR3, ARHGAP15, CPA3, PILRA, CPM, HSPA6, SIGLEC8, PTGS2, SLC6A4

Column: JCMM-24-14608-s002.xlsx-Sheet1-Unnamed_22
Caption: tumour microenvironment profile for NSCLC, 782 genes representing 27 types of immune cells (Table **S1**)  Table S1  Click here for additional data file
Genes (20): PTGES2, S100A9, CD2, PTGER2, PARVG, CXCR4, ITGAM, IL18BP, PSAP, FERMT3, CD86, FCGR3A, GPSM3, S100A8, ITGAL, FCGR2A, FCGR2B, CD14, CCR2, IL4R

Column: JCMM-24-14608-s002.xlsx-Sheet1-Unnamed_23
Caption: tumour microenvironment profile for NSCLC, 782 genes representing 27 types of immune cells (Table **S1**)  Table S1  Click here for additional data file
Genes (20): UPK3A, ATP6V1B2, ACTG1, TMBIM6, PNPLA6, ANXA5, DAZAP2, ASGR1, MBP, CTBS, HIVEP2, CFL1, TEX264, MMP15, ASGR2, IKZF1, PQBP1, MARCKSL1, CFP, CD1D

Column: JCMM-24-14608-s002.xlsx-Sheet1-Unnamed_24
Caption: tumour microenvironment profile for NSCLC, 782 genes representing 27 types of immune cells (Table **S1**)  Table S1  Click here for additional data file
Genes (33): FSTL1, DLL4, CTSZ, KANK2, F11R, GLS2, FUCA1, FN1, FASLG, DAXX, LST1, GBP3, IGFBP5, CRTAM, CDC5L, AKT3, CYTH1, CXCL1, DPYD, CSF2RA, CDH2, FCGR1A, FZR1, LDB3, BST2, FGF18, AXL, GRB2, DGKH, BCL2, FUT5, CYRIA, ERBB3

Column: JCMM-24-14608-s002.xlsx-Sheet1-Unnamed_25
Caption: tumour microenvironment profile for NSCLC, 782 genes representing 27 types of immune cells (Table **S1**)  Table S1  Click here for additional data file
Genes (44): UBASH3A, SDCBP, CSF2, ITIH2, FOSL1, HSPB6, CD101, KIR2DL1, TREM2, CCDC88A, NFATC2IP, SLC7A7, HSPA4, FUT4, KIRREL3, BTN2A2, KIR3DL1, CD109, ISM2, YBX2, THBD, SPP1, KDM4C, MICB, ADGRE1, LAMP2, ICAM2, NCR1, CNPY4, LILRB5, KIR3DL2, CREB1, KIR2DS4, IL32, KLRC1, CRTC2, CNPY3, VCAM1, KLRG1, PDPN, CRTC3, CLEC1A, TSLP, KIR2DL3

Column: JCMM-24-14608-s002.xlsx-Sheet1-Unnamed_26
Caption: tumour microenvironment profile for NSCLC, 782 genes representing 27 types of immune cells (Table **S1**)  Table S1  Click here for additional data file
Genes (17): MAK, CHST15, APOBEC3A, MGAM, S100A12, CXCR1, CREB5, CDA, CXCR2, MMP25, CASP5, HAL, TNFRSF10C, FFAR2, INKA2, STEAP4, BTNL8

Column: JCMM-24-14608-s002.xlsx-Sheet1-Unnamed_27
Caption: tumour microenvironment profile for NSCLC, 782 genes representing 27 types of immune cells (Table **S1**)  Table S1  Click here for additional data file
Genes (32): OFD1, RETNLB, KRT23, PDIA4, HIGD1A, DDX17, EMP3, IL3RA, RNF141, SERTAD2, KLHL21, CD300LF, MAGED1, IDH3A, DAB2, SEC14L1, MSRB1, GPX1, RALB, CBX6, ABTB1, NUCB2, IGF1, PHRF1, SIRPA, PROK2, ITGA2B, FCAR, ENG, TMED2, GABARAP, OGT

Column: JCMM-24-14608-s002.xlsx-Sheet1-Unnamed_29
Caption: tumour microenvironment profile for NSCLC, 782 genes representing 27 types of immune cells (Table **S1**)  Table S1  Click here for additional data file
Genes (119): IRF4, KLRK1, ACAP1, GPSM3, F5, PRKCB, CD48, CD27, IKZF1, CD53, CD8A, SH2D1A, GIMAP4, CORO1A, PAX5, CFHR1, MAL, NLRC3, CD79A, ITM2C, ARHGAP25, CCR7, HCLS1, XCL2, XCL1, SIT1, MS4A6A, TIGIT, LAX1, SIRPG, HCST, CD6, SELL, LPXN, CD40, GZMK, CCR2, CD52, ARHGAP15, CD3G, FCRL5, CD247, NCKAP1L, DOCK2, PTPRCAP, ITK, DOK2, KLHL6, PARVG, CD2, MZB1, GLYR1, EVI2B, FCRL3, IL2RB, STK10, IL10RA, ICOS, MS4A1, TRAF3IP3, IFFO1, CST7, IL2RG, KLRD1, TBX21, GIMAP7, IL16, ARHGAP9, LAT, PLAC8, LCP2, GIMAP5, MFNG, CD86, THEMIS2, MPEG1, NCF4, PTPRC, LY9, TBC1D10C, TCL1A, TARP, CYBB, TNFRSF4, IL7R, INPP5D, CD3E, CLEC2D, PRKCQ, PLEK, GPR171, ITGA4, CCL5, CD38, ARHGAP30, PAG1, SLAMF1, TLR1, GIMAP6, STAT4, CD28, SASH3, RIPOR2, VAMP5, SLAMF6, LILRB1, PIK3CD, CFH, DOCK11, CSF2RB, CD3D, SPNS1, SELPLG, PVRIG, GPR18, LCK, FYB1, P2RY8, TRAT1

Column: JCMM-24-14608-s002.xlsx-Sheet1-Unnamed_30
Caption: tumour microenvironment profile for NSCLC, 782 genes representing 27 types of immune cells (Table **S1**)  Table S1  Click here for additional data file
Genes (6): HLA-B, B2M, TAP1, TAP2, HLA-A, HLA-C

Column: JCMM-24-14608-s002.xlsx-Sheet1-Unnamed_31
Caption: tumour microenvironment profile for NSCLC, 782 genes representing 27 types of immune cells (Table **S1**)  Table S1  Click here for additional data file
Genes (8): HLA-DPB1, HLA-DQA2, HLA-DPA1, HLA-DRB5, HLA-DQB1, HLA-DQA1, HLA-DRB1, HLA-DQB2

Column: JCMM-24-14608-s002.xlsx-Sheet1-Unnamed_33
Caption: tumour microenvironment profile for NSCLC, 782 genes representing 27 types of immune cells (Table **S1**)  Table S1  Click here for additional data file
Genes (15): PDCD1, CTLA4, BTN1A1, VTCN1, TIGIT, BTNL2, BTN3A1, CD274, PDCD1LG2, LAIR1, CD48, BTN2A2, BTLA, HAVCR2, LAG3

Column: JCMM-24-14608-s002.xlsx-Sheet1-Unnamed_34
Caption: tumour microenvironment profile for NSCLC, 782 genes representing 27 types of immune cells (Table **S1**)  Table S1  Click here for additional data file
Genes (25): BTNL8, LAIR1, TNFSF8, TNFSF9, TNFSF15, TMIGD2, CD58, TNFRSF4, BTN1A1, VTCN1, TNFRSF13C, CD70, ICOSLG, CD80, TNFRSF8, TNFRSF14, TNFSF13, TNFRSF9, BTNL2, TNFSF13B, HAVCR1, CD86, ICOS, CD226, TNFSF18

Column: JCMM-24-14608-s002.xlsx-Sheet1-Unnamed_35
Caption: tumour microenvironment profile for NSCLC, 782 genes representing 27 types of immune cells (Table **S1**)  Table S1  Click here for additional data file
Genes (18): HLA-DQA1, IDO1, CXCR6, HLA-E, CD8A, NKG7, CMKLR1, PSMB10, LAG3, CD27, CXCL9, CD274, CCL5, TIGIT, PDCD1LG2, CD276, STAT1, HLA-DRB1

Column: JCMM-24-14608-s002.xlsx-Sheet1-Unnamed_36
Caption: tumour microenvironment profile for NSCLC, 782 genes representing 27 types of immune cells (Table **S1**)  Table S1  Click here for additional data file
Genes (14): HLA-DQB2, HLA-C, TAP1, HLA-DPA1, HLA-DRB5, HLA-A, HLA-DPB1, B2M, HLA-DRB1, TAP2, HLA-DQA2, HLA-DQB1, HLA-DQA1, HLA-B

Column: JCMM-24-14608-s003.xlsx-Sheet1-Univariate_analysis_of_expression_levels_of_43_overlap_DEGs_with_overall_survival_as_dependent_variable
Caption: (0.2771 × expression value of ENO1) + (−0.1551 × expression value of SLC34A2) (Table **S2**)  Table S2  Click here for additional data file
Genes (40): SFTPA1, SPRR1A, SFTPA2, KRT14, S100A9, JUP, JCHAIN, SERPINA1, S100A11, CLDN1, PI3, KRT16, GPNMB, SPRR1B, RNASE1, CD74, RPS12, SLC34A2, SLC2A1, ENO1, KRT17, CEACAM6, CEACAM5, SFTPB, S100A2, KRT5, HSPB1, S100A8, NAPSA, KRT19, SFTA2, CD9, KRT6A, SDC1, PERP, PKP1, GAPDH, S100A6, KRT13, SFN
